Paper: PMC5740940
Source: Rummagene, which extracts columns of genes from supplementary tables. Genes are given as human symbols even where the study used another organism, and not in the table's order.

Column: 13073_2017_502_MOESM2_ESM.xlsx-S1_-_CAP-gene_symbol; 13073_2017_502_MOESM2_ESM.xlsx-S2_-_Hotspots-gene_symbol; 13073_2017_502_MOESM2_ESM.xlsx-S4_-_CAP_diff-gene_symbol
Caption: genes related to drug >efflux and uptake such as ABCB5 (three LoF, six damaging), SLC**2**  All supplemental tables cited in the text. Enclosed data include data set meta-information, CAP scores for all drug-related genes, DRP scores for all drugs, CAP and DRP differences between populations, and a comparison between allele frequencies in the studied data set and CPIC guidelines. (XLSX 776 kb)
Genes (805): CYP46A1, CHRNA4, GABRE, MMP28, CAT, ADORA3, GHR, AR, FOLH1, CES2, MAOA, UGT2A1, PTGFR, GSTP1, KCNB2, ALOX5, F2R, SLC10A1, PPARD, TBXA2R, OTC, SLC22A7, PARP1, PTGS1, NOS2, UGT1A3, CACNA1F, CPT2, FASN, SLC25A6, GSTM3, SCN4B, MMP24, BGLAP, RAMP3, HDAC1, MTR, SLC28A2, UGT1A5, NR3C2, CNR1, RAMP1, CYP19A1, HDAC6, PTGER2, PDE7A, NAGS, GLP2R, RAMP2, HTR1D, DRD5, GABRA4, TNNC1, F10, CYP27A1, PDGFRB, ABCA4, TUBB4B, DPYD, SLC22A14, IL2RB, BCL2, TNFRSF8, PLAUR, HDAC9, QPRT, TRPV1, CYP51A1, VKORC1L1, UGT2B15, GRIN3B, RFK, MAP2K1, MAP2, POLB, CYP2F1, HMGCR, TNF, REN, SLCO4A1, EPOR, ABCC12, SLC22A11, OPRK1, DHODH, PTGIS, CHRM2, FGFR2, KCNK2, ITGB1, CA7, SSTR1, SRD5A1, DBH, ATP2C1, PRKAA1, AHR, GABRG2, ABAT, SMOX, PRLR, CYP2S1, NR1I3, TPH1, FGF2, VAMP1, SLC2A5, MMP25, MMP1, TUBA1A, SLCO1C1, IL6R, GUCY1A2, FMO3, RAF1, INSR, IL2RA, IDE, SLC7A5, SQLE, ABCC2, IL2RG, TNFSF11, ABCC3, SERPIND1, PTH2R, RRM2B, GAMT, OPRM1, GSTO2, FLT4, KCNA6, PLAU, SLC7A8, SLC28A1, KEAP1, GABRP, GABRD, RRM1, CYP4V2, F11, CYP2J2, CYP2C9, CYP1A1, MC2R, SLCO2A1, PTGER1, UGT1A8, APEX1, KCNK3, JUN, GSTA3, IL5, VAMP2, UGT1A1, CCKBR, PSMD2, SLC6A4, KCNQ1, CYP11A1, CYP2A7, TXNRD1, PSMB2, ADRA1A, AVPR1B, CCR5, UGT1A10, POLA1, TUBG1, CYP2W1, NISCH, TPO, CYP39A1, KCNN4, BLVRB, ADRB2, FADS1, CACNB2, HPRT1, KCNK9, IFNAR1, SCN10A, CYP3A43, FGFR1, KCNJ12, GRIN1, GNRHR, NR3C1, RET, ADH1A, TBXAS1, SSTR2, KCND3, SLCO1A2, SCN3B, SCN3A, SNAP25, SLC13A2, TUBA4A, FADS2, GABBR1, CACNA1A, SLC12A4, CYP17A1, SLC18A1, SLC5A2, ITGAL, GSTT1, SERPINC1, SCNN1A, RARG, KCNMA1, SLC5A6, SLC2A4, KCNC3, SULT1A1, CD2, CYP4A11, MAOB, PLA2G4A, SLC67A1, FCGR3B, TUBB1, SLC22A3, NOXO1, IL1R1, IGF1R, IMPDH2, F5, RXRA, MAPK3, KCNH2, UGT2B11, MMP16, GABRA3, MMP19, ABCB11, ALDH5A1, C4B, NPR1, LCK, SLC12A5, JAK2, SLCO4C1, ITGA2B, SULT1A2, SLC28A3, C5, PDE8B, PLA2G6, ACHE, BCR, CHRM1, ITGB7, SLC6A6, CD4, POR, KDR, GSTA1, KCNA5, MR1, GSS, CKB, FGFR4, ERBB4, ABCB4, HCRTR1, PNP, SYT2, FDPS, KIT, CYP3A4, SLC6A8, SLCO3A1, PTGER3, ABCC10, PLA2G1B, MMP8, MMP27, ABCC6, NR1H2, PRDX5, IFNGR2, NTSR2, P2RX4, OPRD1, MTTP, VKORC1, GABRR1, CYP20A1, FTH1, ABCB8, PTGIR, ASIC1, MMP14, CPT1A, GLP1R, IL1B, EGF, GSTT2, SLCO1B1, UGT1A6, ATP1A1, IMPDH1, SLC29A2, IL3RA, CYP3A7, TOP2B, SLC22A8, PGR, IL6, NAT1, GABRB1, FCGR3A, GGPS1, HTR1A, CYP2C19, CYP2E1, SV2A, FCER1G, AMY2A, PSMB8, GSTA5, AGTR1, MTOR, MMP9, CYP4X1, GABRQ, CACNB3, SERPINE1, HTR2B, ADRB3, SLC8A1, METAP2, PDE5A, GRIN2B, PPARG, SLC22A6, ADH1C, ABCC8, POLE3, TNFSF13B, SSTR5, POLE, BTK, TYR, TLR7, HRH2, CYB5R4, FXYD2, NR1I2, PCSK9, FSHR, NR1H4, PLG, NPC1L1, CD33, CYP2C18, CYP11B2, CA2, SLC19A1, PTGS2, RRM2, CARTPT, DRD4, CCL2, HTR3A, PPARA, GRIN3A, DDC, FCGR1A, SLC12A1, CYSLTR2, TACR1, HTR7, TPMT, GABRA2, MMP15, CSF3R, SLC12A2, ALAD, MMP7, TOP1, CHD1, HDAC3, UGT2B7, TUBD1, BRAF, CD86, P2RY2, HBB, TAP1, ADORA2B, PSMB9, CA3, MMP20, ANXA1, NTRK1, FLT3, CA4, SLC25A4, CACNA2D2, KCNB1, SDHD, CSF1R, ACE, HPD, ALDH6A1, CYP4F11, GSTM4, AKR1D1, OXTR, ABCA1, FKBP1A, PSMD1, CACNA1D, CDK6, CYP2U1, ABL1, SCN2B, CTLA4, ABCB6, SLCO2B1, NPR2, SLCO6A1, PSMB1, SLC22A13, ITGA4, TUBB3, S1PR5, PPP3R2, RXRB, MTNR1A, GRIN2A, DRD2, CACNB1, ACAA1, TRPV3, ADRA2A, CFTR, ABCB1, ABCG2, PNLIP, SLCO5A1, FN1, PDE4B, ADRA1B, SLAMF7, GABRG1, CHRNA10, KLKB1, PDE7B, C4A, ADA, SLC27A1, SLC13A1, CYB5R3, SI, PDE8A, F9, CYP4F3, ABCB7, TLR2, TOP2A, ABCC9, ALDH4A1, PLIN3, CACNA1C, F7, MMP21, CYB5R2, ERBB2, CASR, HTR4, DCK, ITGB3, THRB, SCNN1B, SIGMAR1, CYP2R1, CACNA1I, KCNA10, KCNA4, CYP1A2, CACNA1G, ABCC4, PDE10A, FCGR2B, SLC22A4, GLRA3, CDK4, SLC22A16, ABCC5, SLC15A2, CD80, KCNQ3, AKR1C2, EDNRA, CHRNA7, SLC16A1, UGT1A9, CYP7B1, MET, SLC22A2, KCND2, SLCO1B3, KCNJ1, ATIC, HTR6, GSTO1, HSD3B1, KCNA2, UGCG, CYP3A5, CD247, MME, ADRA2C, SCN9A, IKBKB, MAP1A, PTGER4, KCNA1, JAK1, HTR1F, KCNC1, CSF2RB, FGFR3, SLC13A3, MAP2K2, CXCR4, CYP2C8, HBA1, MAPK1, KCNJ11, CYP24A1, MTNR1B, SCN2A, ADRA1D, SLC22A10, ASL, CHRM4, SCN1A, MMP2, LIPF, UGT1A7, NNMT, CD3D, CYP4F22, CYP8B1, DPP4, PLAT, JAK3, SLC52A2, CALY, TOP1MT, GSR, MMUT, F2, CYP1B1, ESR2, GABRB2, UGT2B4, CYP4F2, CYP2A13, RARB, CHRM3, PDXK, CD3G, AOC3, AVPR2, HRH3, IL11RA, CYP26A1, CYP11B1, SLC22A17, HRH1, IFNG, MS4A2, GAA, KCNC2, DPEP1, SMS, FCGR2A, DNMT1, KCNJ8, HNF4A, DRD1, YES1, IL17A, MAP4, PGF, POLE2, HDAC2, KCNA3, EDNRB, NOS3, CACNA1B, ASS1, SIRT5, TYMS, TSPO, AVPR1A, TRPA1, ODC1, CACNG1, HCAR2, CYSLTR1, CYP4B1, SLC22A9, PDGFRA, ADORA1, PDE4C, CCND1, TH, FCER1A, CKM, DDR2, NFKB1, GART, SLC22A15, HTR2C, CLCN2, THRA, CYP27B1, SERPINB2, ABCC1, FRK, CSF2RA, GSTA2, C3, ADORA2A, ESRRG, TEK, ATP4A, TUBE1, GGCX, FGA, VDR, MMP11, CYP27C1, SLC22A1, PROC, GANAB, RXRG, CD3E, NR1H3, ADH1B, NAT2, TLR9, ITGAV, GANC, HCAR3, FGF1, SCTR, IFNGR1, M6PR, ATP6V1B2, CHRNA3, SLC12A3, CACNA2D1, VEGFB, RARA, PDE3A, MAPK11, UGT2B17, CNR2, SCN1B, MMP3, SLC6A3, G6PD, ELANE, F8, RYR1, GHRHR, PLA2G2A, ESR1, SLC6A1, BDKRB2, MMP13, POLE4, PLCL1, GLRA1, MAPT, CKMT2, ADRA2B, TSHR, ACE2, ABCB5, BCHE, ABCG1, SLC29A1, ADRB1, GRM5, HCRTR2, CES1, PARP3, MMP26, PARP2, KCNE1, LEPR, EGFR, TPK1, KCND1, SOAT1, FTL, VWF, GRIK1, KCNQ2, POLG, PSMB5, CACNA1H, SLC6A2, CYP2B6, RPL3, CHRM5, GABRG3, ALDH2, CHRNB2, CYP26C1, MS4A1, PROS1, SLC18A2, CD19, SULT1B1, MGAM, CCKAR, GRIA1, SCN4A, LHCGR, GABRA1, CYP4F12, IFNAR2, CA14, ALPG, VEGFA, SLC10A2, DRD3, GABRA6, SRC, PDE4A, TFPI, SLC7A11, NR0B2, KCNA7, CYP4Z1, GUCY2C, CYP2A6, SHMT1, UGT2B28, CYP2D6, UGT1A4, CPS1, CYP21A2, MMP10, CALCR, PDCD1, CRBN, CKMT1A, GABRA5, MPL, SLC25A5, TAAR1, ALK, GSTM2, EPHX1, SCNN1D, SLC15A1, TUBB, SMO, COMT, EPHA2, ANO1, TRPM8, CAMLG, SCNN1G, CACNB4, HTR1B, GSTA4, FFAR1, PAH, CHRNB4, CYP7A1, CYB5R1, DHFR, P2RY12, PSMB10, FLT1, GABRB3, MMP17, GABRR2, HTR2A, PDE4D, CHRNA2, CA1, SCN5A, GABBR2, SCN11A, CYP26B1, GRIN2D, CYP4A22, HSD3B2, SLC22A5, PRKAB1, GSTM1, LPL
